Gene lists read by software from the paper's tables and supplementary files (Rummagene). Names were converted to human gene symbols, whatever the organism studied; row order is not kept.

Genes (8): EED FANCC MCL1 MYC RB1 SPRY4 STAG2 TP53
Column: 13000_2024_Article_1534.nxml-Table_1-gene

Paper: PMC11325744
